Paper: PMC10294399
Source: Rummagene, which extracts columns of genes from supplementary tables. Genes are given as human symbols even where the study used another organism, and not in the table's order.

Column: 12885_2023_11028_MOESM1_ESM.pdf-0-Gene
Caption: immune regulation is one of the important mechanisms by which CAFs promote cancer progression [**1**]  Additional file 1: Supplementary Fig. 1. Experimental technical roadmap. Supplementary Fig. 2. PPI network reveals several immune-related modules. (A) PPI network of differentially expressed immune-associated genes. (B-G) Six modules may play an important role in the development of OSCC. The redder the edge, the higher the co-expression, and the redder the dot, the higher the degree. ppi refers to protein interactions. Supplementary Fig. 3. Key module correlated with OSCC identified by WGCNA. (A) The heatmap depicts the TOM among all genes in the analysis. (B) Clustering of all modules. (C) Cluster dendrogram of genes. Supplementary Table 1. Primer sequences for RT-qPCR
Genes (8): GAPDH, ACTR2, EIF6, CD81, PIGR, FAP, UACA, OCA2
